Paper: PMC11424496 (part 1 of 2)
Gene lists read by software from the paper's tables and supplementary files (Rummagene). Names were converted to human gene symbols, whatever the organism studied; row order is not kept.

Column: JCMM-28-e70009-s002.xlsx-Table_S2-Table_S2_List_of_human_Epigenetic_regulators_ERs_used_in_our_analysis
Genes (684): A1CF, ABRAXAS2, ACTB, ACTL6A, ACTL6B, ACTR3B, ACTR5, ACTR6, ACTR8, ADNP, AEBP2, AICDA, AIRE, AK6, ALKBH1, ALKBH3, ANP32A, ANP32B, ANP32E, APEX1, APOBEC1, APOBEC2, APOBEC3A, APOBEC3B, APOBEC3C, APOBEC3D, APOBEC3F, APOBEC3G, APOBEC3H, ARID1A, ARID1B, ARID2, ARID4A, ARID4B, ASF1A, ASF1B, ASH1L, ASH2L, ASXL1, ASXL2, ASXL3, ATAD2, ATAD2B, ATF2, ATM, ATN1, ATR, ATRX, ATXN7, ATXN7L3, AURKA, AURKB, AURKC, BABAM1, BABAM2, BACC1, BAHD1, BANP, BAP1, BARD1, BAZ1A, BAZ1B, BAZ2A, BAZ2B, BCOR, BCORL1, BMAL1, BMI1, BPTF, BRCA1, BRCA2, BRCC3, BRD1, BRD2, BRD3, BRD4, BRD7, BRD8, BRD9, BRDT, BRMS1, BRMS1L, BRPF1, BRPF3, BRWD1, BRWD3, BTAF1, BUB1, CARM1, CBX1, CBX2, CBX3, CBX4, CBX5, CBX6, CBX7, CBX8, CDC6, CDC73, CDK1, CDK17, CDK2, CDK3, CDK5, CDK7, CDY1, CDY2A, CDYL, CDYL2, CECR2, CHAF1A, CHAF1B, CHD1, CHD1L, CHD2, CHD3, CHD4, CHD5, CHD6, CHD7, CHD8, CHD9, CHEK1, CHRAC1, CHUK, CIRSR, CIT, CLNS1A, CLOCK, CRB2, CREBBP, CTBP1, CTBP2, CTCF, CTCFL, CUL1, CUL2, CUL3, CUL4A, CUL4B, CXXC1, DAPK3, DDB1, DDB2, DDX21, DDX50, DEK, DHX30, DMAP1, DNAJC1, DNAJC2, DNMT1, DNMT3A, DNMT3B, DNMT3L, DNTTIP2, DOT1L, DPF1, DPF2, DPF3, DPPA3, DPY30, DR1, DTX3L, DZIP3, EED, EHMT1, EHMT2, EID1, EID2, EID2B, ELP2, ELP3, ELP4, ELP5, ELP6, EMSY, ENY2, EP300, EP400, EPC1, EPC2, ERCC6, EXOSC1, EXOSC2, EXOSC3, EXOSC4, EXOSC5, EXOSC6, EXOSC7, EXOSC8, EXOSC9, EYA1, EYA2, EYA3, EYA4, EZH1, EZH2, FBL, FOXA1, FTO, GABRG1, GADD45A, GADD45B, GADD45G, GATAD1, GATAD2A, GATAD2B, GFI1, GLYATL1, GLYR1, GSE1, GTF3C4, HASPIN, HAT1, HCFC1, HCFC2, HDAC1, HDAC10, HDAC11, HDAC2, HDAC3, HDAC4, HDAC5, HDAC6, HDAC7, HDAC8, HDAC9, HDGF, HELLS, HIF1AN, HINFP, HIRA, HIRIP3, HJURP, HLCS, HLTF, HMG20A, HMG20B, HMGB1, HMGN1, HMGN2, HMGN3, HMGN4, HMGN5, HNF1A, HP1BP3, HR, HSPA1A, HUWE1, IDH1, IDH2, IKZF1, ING1, ING2, ING3, ING4, ING5, INO80, INO80B, INO80C, INO80D, INO80E, JADE1, JADE2, JADE3, JAK2, JARID2, JDP2, JMJD1C, JMJD6, KANSL1, KANSL2, KANSL3, KAT14, KAT2A, KAT2B, KAT5, KAT6A, KAT6B, KAT7, KAT8, KDM1A, KDM1B, KDM2A, KDM2B, KDM3A, KDM3B, KDM4A, KDM4B, KDM4C, KDM4D, KDM4E, KDM5A, KDM5B, KDM5C, KDM5D, KDM6A, KDM6B, KDM7A, KDM8, KEAP1, KMT2A, KMT2C, KMT2D, KMT2E, KMT5A, KMT5B, KMT5C, L3MBTL1, L3MBTL2, L3MBTL3, L3MBTL4, LAS1L, LEO1, LRWD1, MAP3K7, MAPKAPK3, MASTL, MAX, MAZ, MBD1, MBD2, MBD3, MBD4, MBD5, MBD6, MBIP, MBTD1, MCRS1, MDC1, MEAF6, MECOM, MECP2, MEN1, MGA, MGMT, MLLT1, MLLT10, MORF4L1, MORF4L2, MPHOSPH8, MRGBP, MSH6, MSL1, MSL2, MSL3, MTA1, MTA2, MTA3, MTF2, MYBBP1A, MYO1C, MYSM1, NAA60, NAP1L1, NASP, NAT10, NBN, NCOA1, NCOA2, NCOA3, NCOA6, NCOR1, NCOR2, NEK6, NEK9, NFRKB, NFYB, NIPBL, NOC2L, NPAS2, NPM1, NPM2, NSD1, NSD2, NSD3, NSL1, NUCLEOLIN, OGA, OGT, PAF1, PAK2, PARG, PARP1, PARP2, PARP3, PAXIP1, PBK, PBRM1, PCGF1, PCGF3, PCGF5, PCGF6, PCNA, PDP1, PELP1, PHC1, PHC2, PHC3, PHF1, PHF10, PHF12, PHF13, PHF14, PHF19, PHF2, PHF20, PHF20L1, PHF21A, PHF6, PHF8, PHIP, PIWIL4, PKM, PKN1, POGZ, POLE3, PPM1G, PPP2CA, PPP4C, PPP4R3A, PRDM1, PRDM10, PRDM11, PRDM12, PRDM13, PRDM14, PRDM15, PRDM16, PRDM2, PRDM4, PRDM5, PRDM6, PRDM7, PRDM8, PRDM9, PRKAA1, PRKAA2, PRKAB1, PRKAB2, PRKAG1, PRKAG2, PRKAG3, PRKCA, PRKCB, PRKDC, PRMT1, PRMT2, PRMT5, PRMT6, PRMT7, PRMT8, PRMT9, PRPF31, PRR14, PSIP1, PWWP3A, RAD51, RAD54B, RAD54L, RAD54L2, RAG1, RAG2, RAI1, RARA, RB1, RBBP4, RBBP5, RBBP7, RBX1, RCC1, RCOR1, RCOR3, REST, RING1, RIOX2, RLIM, RNF168, RNF2, RNF20, RNF40, RNF8, RPS6KA3, RPS6KA4, RPS6KA5, RSF1, RUVBL1, RUVBL2, RYBP, SAFB, SAP130, SAP18, SAP25, SAP30, SAP30L, SATB1, SATB2, SCMH1, SCML2, SCML4, SENP1, SENP3, SETD1A, SETD1B, SETD2, SETD3, SETD4, SETD5, SETD6, SETD7, SETD9, SETDB1, SETDB2, SETMAR, SF3B1, SF3B3, SFMBT1, SFMBT2, SFPQ, SGF29, SHPRH, SIN3A, SIN3B, SIRT1, SIRT2, SIRT3, SIRT4, SIRT5, SIRT6, SIRT7, SKP1, SLF1, SMARCA1, SMARCA2, SMARCA4, SMARCA5, SMARCAD1, SMARCAL1, SMARCB1, SMARCC1, SMARCC2, SMARCD1, SMARCD2, SMARCD3, SMARCE1, SMC1A, SMCHD1, SMYD1, SMYD2, SMYD3, SMYD4, SNAI2, SP1, SP100, SP140, SPEN, SPOP, SRCAP, SRSF1, SRSF3, SS18L1, SS18L2, SSRP1, STK4, SUDS3, SUPT16H, SUPT3H, SUPT6H, SUPT7L, SUV39H1, SUV39H2, SUZ12, SYNCRIP, TADA1, TADA2B, TADA3, TAF1, TAF10, TAF12, TAF3, TAF4, TAF5, TAF5L, TAF6, TAF6L, TAF7, TAF8, TAF9B, TDG, TDRD3, TDRD7, TDRKH, TET1, TET2, TET3, TEX10, TLE1, TLE4, TLK1, TLK2, TNP1, TNP2, TONSL, TOP2A, TOP2B, TP53, TP53BP1, TRIM16, TRIM24, TRIM27, TRIM28, TRIM33, TRRAP, TSSK6, TTF2, TTK, TYW5, UBE2A, UBE2B, UBE2D1, UBE2D3, UBE2E1, UBE2H, UBE2N, UBE2T, UBN1, UBR2, UBR5, UCHL5, UHRF2, UIMC1, USP11, USP12, USP15, USP16, USP17L2, USP21, USP22, USP3, USP36, USP44, USP46, USP49, UTY, VDR, VPS72, VRK1, WAC, WDR5, WDR77, WDR82, WSB2, YAF2, YEATS2, YEATS4, YWHAB, YWHAE, YWHAZ, YY1, ZBTB16, ZBTB33, ZBTB38, ZBTB4, ZCWPW1, ZHX1, ZMYM1, ZMYM2, ZMYM3, ZMYM4, ZMYM5, ZMYM6, ZMYND11, ZMYND8, ZNF217, ZNF516, ZNF532, ZNF541, ZNF592, ZNF687, ZNF711, ZNHIT1, ZRANB3, ZZZ3

Column: JCMM-28-e70009-s002.xlsx-Table_S2-Unnamed_1
Genes (688): A1CF, ABRAXAS2, ACTB, ACTL6A, ACTL6B, ACTR3B, ACTR5, ACTR6, ACTR8, ADNP, AEBP2, AICDA, AIRE, ALKBH1, ALKBH3, ANP32A, ANP32B, ANP32E, APEX1, APOBEC1, APOBEC2, APOBEC3A, APOBEC3B, APOBEC3C, APOBEC3D, APOBEC3F, APOBEC3G, APOBEC3H, ARID1A, ARID1B, ARID2, ARID4A, ARID4B, ASF1A, ASF1B, ASH1L, ASH2L, ASXL1, ASXL2, ASXL3, ATAD2, ATAD2B, ATF2, ATM, ATN1, ATR, ATRX, ATXN7, ATXN7L3, AURKA, AURKB, AURKC, BABAM1, BABAM2, BACC1, BAHD1, BANP, BAP1, BARD1, BAZ1A, BAZ1B, BAZ2A, BAZ2B, BCOR, BCORL1, BMAL1, BMI1, BPTF, BRCA1, BRCA2, BRCC3, BRD1, BRD2, BRD3, BRD4, BRD7, BRD8, BRD9, BRDT, BRMS1, BRMS1L, BRPF1, BRPF3, BRWD1, BRWD3, BTAF1, BUB1, CARM1, CBX1, CBX2, CBX3, CBX4, CBX5, CBX6, CBX7, CBX8, CDC6, CDC73, CDK1, CDK17, CDK2, CDK3, CDK5, CDK7, CDY1, CDY2A, CDYL, CDYL2, CECR2, CHAF1A, CHAF1B, CHD1, CHD1L, CHD2, CHD3, CHD4, CHD5, CHD6, CHD7, CHD8, CHD9, CHEK1, CHRAC1, CHUK, CIRSR, CIT, CLNS1A, CLOCK, CRB2, CREBBP, CTBP1, CTBP2, CTCF, CTCFL, CUL1, CUL2, CUL3, CUL4A, CUL4B, CXXC1, DAPK3, DDB1, DDB2, DDX21, DDX50, DEK, DHX30, DMAP1, DNAJC1, DNAJC2, DNMT1, DNMT3A, DNMT3B, DNMT3L, DNTTIP2, DOT1L, DPF1, DPF2, DPF3, DPPA3, DPY30, DR1, DTX3L, DZIP3, EED, EHMT1, EHMT2, EID1, EID2, EID2B, ELP2, ELP3, ELP4, ELP5, ELP6, EMSY, ENY2, EP300, EP400, EPC1, EPC2, ERCC6, EXOSC1, EXOSC2, EXOSC3, EXOSC4, EXOSC5, EXOSC6, EXOSC7, EXOSC8, EXOSC9, EYA1, EYA2, EYA3, EYA4, EZH1, EZH2, FBL, FOXA1, FTO, GABRG1, GADD45A, GADD45B, GADD45G, GATAD1, GATAD2A, GATAD2B, GFI1, GLYATL1, GLYR1, GSE1, GTF3C4, HASPIN, HAT1, HCFC1, HCFC2, HDAC1, HDAC10, HDAC11, HDAC2, HDAC3, HDAC4, HDAC5, HDAC6, HDAC7, HDAC8, HDAC9, HDGF, HELLS, HIF1AN, HINFP, HIRA, HIRIP3, HJURP, HLCS, HLTF, HMG20A, HMG20B, HMGB1, HMGN1, HMGN2, HMGN3, HMGN4, HMGN5, HNF1A, HP1BP3, HR, HSPA1A, HUWE1, IDH1, IDH2, IKZF1, ING1, ING2, ING3, ING4, ING5, INO80, INO80B, INO80C, INO80D, INO80E, JADE1, JADE2, JADE3, JAK2, JARID2, JDP2, JMJD1C, JMJD6, KANSL1, KANSL2, KANSL3, KAT2A, KAT2B, KAT5, KAT6A, KAT6B, KAT7, KAT8, KDM1A, KDM1B, KDM2A, KDM2B, KDM3A, KDM3B, KDM4A, KDM4B, KDM4C, KDM4D, KDM4E, KDM5A, KDM5B, KDM5C, KDM5D, KDM6A, KDM6B, KDM7A, KDM8, KEAP1, KMT2A, KMT2C, KMT2D, KMT2E, KMT5A, KMT5B, KMT5C, L3MBTL1, L3MBTL2, L3MBTL3, L3MBTL4, LAS1L, LEO1, LRWD1, MAP3K7, MAPKAPK3, MASTL, MAX, MAZ, MBD1, MBD2, MBD3, MBD4, MBD5, MBD6, MBIP, MBTD1, MCRS1, MDC1, MEAF6, MECOM, MECP2, MEN1, MGA, MGMT, MLLT1, MLLT10, MLLT6, MORF4L1, MORF4L2, MPHOSPH8, MRGBP, MSH6, MSL1, MSL2, MSL3, MTA1, MTA2, MTA3, MTF2, MYBBP1A, MYO1C, MYSM1, NAA60, NAP1L1, NASP, NAT10, NBN, NCOA1, NCOA2, NCOA3, NCOA6, NCOR1, NCOR2, NEK6, NEK9, NFRKB, NFYB, NIPBL, NOC2L, NPAS2, NPM1, NPM2, NSD1, NSD2, NSD3, NSL1, NUCLEOLIN, OGA, OGT, PAF1, PAK2, PARG, PARP1, PARP2, PARP3, PAXIP1, PBK, PBRM1, PCGF1, PCGF2, PCGF3, PCGF5, PCGF6, PCNA, PDP1, PELP1, PHC1, PHC2, PHC3, PHF1, PHF10, PHF12, PHF13, PHF14, PHF19, PHF2, PHF20, PHF20L1, PHF21A, PHF6, PHF8, PHIP, PIWIL4, PKM, PKN1, POGZ, POLE3, PPM1G, PPP2CA, PPP4C, PPP4R3A, PPP4R3B, PRDM1, PRDM10, PRDM11, PRDM12, PRDM13, PRDM14, PRDM15, PRDM16, PRDM2, PRDM4, PRDM5, PRDM6, PRDM7, PRDM8, PRDM9, PRKAA1, PRKAA2, PRKAB1, PRKAB2, PRKAG1, PRKAG2, PRKAG3, PRKCA, PRKCB, PRKDC, PRMT1, PRMT2, PRMT5, PRMT6, PRMT7, PRMT8, PRMT9, PRPF31, PRR14, PSIP1, RAD51, RAD54B, RAD54L, RAD54L2, RAG1, RAG2, RAI1, RARA, RB1, RBBP4, RBBP5, RBBP7, RBX1, RCC1, RCOR1, RCOR3, REST, RING1, RIOX1, RIOX2, RLIM, RNF168, RNF2, RNF20, RNF40, RNF8, RPS6KA3, RPS6KA4, RPS6KA5, RSF1, RUVBL1, RUVBL2, RYBP, SAFB, SAP130, SAP18, SAP25, SAP30, SAP30L, SATB1, SATB2, SCMH1, SCML2, SCML4, SENP1, SENP3, SETD1A, SETD1B, SETD2, SETD3, SETD4, SETD5, SETD6, SETD7, SETD9, SETDB1, SETDB2, SETMAR, SF3B1, SF3B3, SFMBT1, SFMBT2, SFPQ, SGF29, SHPRH, SIN3A, SIN3B, SIRT1, SIRT2, SIRT3, SIRT4, SIRT5, SIRT6, SIRT7, SKP1, SLF1, SMARCA1, SMARCA2, SMARCA4, SMARCA5, SMARCAD1, SMARCAL1, SMARCB1, SMARCC1, SMARCC2, SMARCD1, SMARCD2, SMARCD3, SMARCE1, SMC1A, SMCHD1, SMYD1, SMYD2, SMYD3, SMYD4, SNAI2, SP1, SP100, SP140, SPEN, SPOP, SRCAP, SRSF1, SRSF3, SS18L1, SS18L2, SSRP1, STK4, SUDS3, SUPT16H, SUPT3H, SUPT6H, SUPT7L, SUV39H1, SUV39H2, SUZ12, SYNCRIP, TADA1, TADA2A, TADA2B, TADA3, TAF1, TAF10, TAF12, TAF3, TAF4, TAF5, TAF5L, TAF6, TAF6L, TAF7, TAF8, TAF9, TAF9B, TDG, TDRD3, TDRD7, TDRKH, TET1, TET2, TET3, TEX10, TLE1, TLE4, TLK1, TLK2, TNP1, TNP2, TONSL, TOP2A, TOP2B, TP53, TP53BP1, TRIM16, TRIM24, TRIM27, TRIM28, TRIM33, TRRAP, TSSK6, TTF2, TTK, TYW5, UBE2A, UBE2B, UBE2D1, UBE2D3, UBE2E1, UBE2H, UBE2N, UBE2T, UBN1, UBR2, UBR5, UCHL5, UHRF1, UHRF2, UIMC1, USP11, USP12, USP15, USP16, USP17L2, USP21, USP22, USP3, USP36, USP44, USP46, USP49, UTY, VDR, VPS72, VRK1, WAC, WDR5, WDR77, WDR82, WSB2, YAF2, YEATS2, YEATS4, YWHAB, YWHAE, YWHAZ, YY1, ZBTB16, ZBTB33, ZBTB38, ZBTB4, ZCWPW1, ZHX1, ZMYM1, ZMYM2, ZMYM3, ZMYM4, ZMYM5, ZMYM6, ZMYND11, ZMYND8, ZNF217, ZNF516, ZNF532, ZNF541, ZNF592, ZNF687, ZNF711, ZNHIT1, ZRANB3, ZZZ3

Column: JCMM-28-e70009-s002.xlsx-Table_S3-Table_S3_The_ligand-receptor_pairs_for_our_study
Genes (775): A2M, AANAT, ACE, ACTR2, ADA, ADAM10, ADAM12, ADAM15, ADAM17, ADAM2, ADAM23, ADAM28, ADAM9, ADCYAP1, ADIPOQ, ADM, ADM2, AFDN, AGRN, AGRP, AGT, AHSG, ALB, ALOX5AP, AMELX, AMELY, AMH, ANGPT1, ANGPT2, ANGPT4, ANGPTL1, ANGPTL2, ANGPTL3, ANGPTL4, ANOS1, ANXA1, APLN, APOA1, APOA2, APOA4, APOB, APOC1, APOC2, APOC3, APOC4, APOD, APOE, APP, AREG, ARF1, ARPC5, ARTN, ASIP, AVP, AZGP1, B2M, BCAN, BDNF, BGN, BMP10, BMP15, BMP2, BMP3, BMP4, BMP5, BMP6, BMP7, BMP8A, BMP8B, BSG, BST1, BST2, BTC, BTLA, C1QA, C1QB, C1QTNF1, C1QTNF5, C3, C4A, C4B, C4BPA, C5, C6orf15, CALCA, CALCB, CALM1, CALM2, CALM3, CALR, CAMP, CCK, CCL1, CCL11, CCL13, CCL14, CCL15, CCL16, CCL17, CCL18, CCL19, CCL2, CCL20, CCL21, CCL22, CCL23, CCL24, CCL25, CCL26, CCL27, CCL28, CCL3, CCL3L1, CCL3L3, CCL4, CCL5, CCL7, CCL8, CCN1, CCN2, CD14, CD160, CD200, CD24, CD274, CD34, CD40LG, CD55, CD58, CD59, CD5L, CD6, CD70, CD80, CD86, CD99, CDH1, CEACAM1, CEACAM5, CEL, CELA3B, CFAP276, CFC1, CFH, CGA, CGB3, CGN, CHAD, CKLF, CLCF1, CLEC2A, CLEC2B, CLEC3A, CNTF, CNTN2, CNTN4, COL11A1, COL14A1, COL16A1, COL18A1, COL1A1, COL1A2, COL2A1, COL3A1, COL4A1, COL4A2, COL4A3, COL4A4, COL4A5, COL4A6, COL5A1, COL5A2, COL5A3, COL6A1, COL6A2, COL6A3, COL7A1, COL8A1, COL9A1, COL9A2, COL9A3, COLQ, COMP, CORT, CP, CPAMD8, CRH, CRIPTO, CRP, CSF1, CSF2, CSF3, CSH1, CSH2, CSHL1, CTF1, CTHRC1, CUBN, CX3CL1, CXCL1, CXCL10, CXCL11, CXCL12, CXCL13, CXCL16, CXCL2, CXCL3, CXCL5, CXCL6, CXCL8, CXCL9, DCN, DEFB1, DEFB103A, DEFB103B, DEFB106A, DEFB4A, DEFB4B, DHH, DKK1, DKK2, DLK1, DLK2, DLL1, DLL3, DLL4, DMP1, DSC1, DSC2, DSC3, DSCAM, DSPP, DUSP18, EBI3, ECM1, EDA, EDIL3, EDN1, EDN2, EDN3, EFEMP1, EFEMP2, EFNA1, EFNA2, EFNA3, EFNA4, EFNA5, EFNB1, EFNB2, EFNB3, EGF, EGFL8, EPGN, EPO, EREG, F10, F11, F12, F13A1, F2, F7, F8, F9, FABP5, FADD, FARP2, FASLG, FAT4, FBLN1, FBLN2, FBN1, FCN2, FGA, FGB, FGF1, FGF10, FGF11, FGF12, FGF13, FGF14, FGF16, FGF17, FGF18, FGF19, FGF2, FGF20, FGF21, FGF22, FGF23, FGF3, FGF4, FGF5, FGF6, FGF7, FGF8, FGF9, FGG, FGL1, FIRRM, FLT3LG, FN1, FSHB, FST, FYN, GAD1, GAL, GALP, GAS6, GAST, GC, GCG, GDF1, GDF10, GDF11, GDF2, GDF5, GDF6, GDF7, GDF9, GDNF, GH1, GH2, GHRH, GHRL, GIP, GNAI2, GNAS, GNB3, GNRH1, GNRH2, GPC3, GPHA2, GPI, GREM1, GRP, GSTP1, GUCA2A, GUCA2B, GZMB, HAS2, HBEGF, HCRT, HDC, HEBP1, HGF, HHIPL2, HLA-A, HLA-B, HLA-C, HLA-E, HLA-G, HMGB1, HP, HPX, HRAS, HRG, HSP90AA1, HSP90B1, HSPA1A, HSPA8, HSPG2, IAPP, IBSP, ICAM1, ICAM2, ICAM3, ICAM4, ICAM5, ICOSLG, IFNA1, IFNA10, IFNA13, IFNA14, IFNA16, IFNA17, IFNA2, IFNA21, IFNA4, IFNA5, IFNA6, IFNA7, IFNA8, IFNB1, IFNE, IFNG, IFNL1, IFNL2, IFNL3, IFNW1, IGF1, IGF2, IGFBP4, IGFL1, IGFL2, IGFL3, IHH, IL10, IL11, IL12A, IL12B, IL13, IL15, IL16, IL17A, IL17B, IL17C, IL17F, IL18, IL19, IL1A, IL1B, IL1RN, IL2, IL20, IL21, IL22, IL23A, IL24, IL25, IL26, IL27, IL3, IL31, IL33, IL34, IL36A, IL36B, IL36G, IL38, IL4, IL5, IL6, IL7, IL9, INHA, INHBA, INHBB, INHBC, INHBE, INS, INSL3, INSL5, IRAK4, ITGB3BP, ITIH2, JAG1, JAG2, JAM3, KISS1, KITLG, KLK3, KNG1, KRTAP4-12, L1CAM, LACRT, LAMA1, LAMA2, LAMA3, LAMA4, LAMA5, LAMB1, LAMB2, LAMB3, LAMC1, LAMC2, LAMC3, LCN1, LCN2, LEFTY1, LEFTY2, LEP, LGALS1, LGALS3BP, LGALS8, LGALS9, LHB, LIF, LIN7C, LIPC, LIPH, LPA, LPL, LRP1B, LRPAP1, LTA, LTB, LTBP1, LTBP3, LTF, LUM, LY6G5C, LY86, LYPD3, LYZ, MADCAM1, MATN1, MBL2, MDK, MELTF, MEPE, MFAP2, MFAP5, MFGE8, MFNG, MIA, MICA, MICB, MLN, MMP1, MMP12, MMP13, MMP2, MMP7, MMP9, MST1, MSTN, MTMR4, MUC2, MUC7, MYOC, NAMPT, NCAM1, NCAN, NCR3LG1, NDP, NGF, NID1, NID2, NLGN1, NLGN2, NLGN3, NMB, NMS, NMU, NODAL, NPB, NPFF, NPNT, NPPA, NPPB, NPPC, NPS, NPVF, NPW, NPY, NRG1, NRG2, NRG3, NRG4, NRTN, NTF3, NTF4, NTN1, NTN3, NTN4, NTNG1, NTNG2, NTS, NUCB2, NXPH1, NXPH2, NXPH3, OBP2A, OLAH, OLFM2, OMG, ORM1, OSM, OSTN, OXT, P4HB, PAPLN, PCSK9, PDAP1, PDCD1LG2, PDGFA, PDGFB, PDGFC, PDGFD, PDX1, PDYN, PENK, PF4, PGF, PI3, PIGF, PIP, PKM, PLA2G10, PLAT, PLAU, PLG, PLTP, PMCH, PNOC, PODXL, PODXL2, POMC, PON2, PPBP, PPY, PRL, PRLH, PRND, PROC, PROK1, PROK2, PROS1, PRSS23, PSAP, PSEN1, PSPN, PTDSS1, PTGS2, PTH, PTH2, PTHLH, PTMA, PTN, PYY, QDPR, QRFP, RAET1E, RARRES2, RBP3, RBP4, RELN, REN, RGMA, RGMB, RIMS1, RIMS2, RLN1, RLN2, RLN3, RNASE2, RPH3A, RPS19, RSPO1, RSPO2, RSPO3, RSPO4, RTN4, S100A1, S100A8, S100A9, SAA1, SCGB1A1, SCGB3A1, SCGB3A2, SCT, SELPLG, SEMA3A, SEMA3B, SEMA3C, SEMA3D, SEMA3E, SEMA3F, SEMA3G, SEMA4A, SEMA4B, SEMA4C, SEMA4D, SEMA4F, SEMA4G, SEMA5A, SEMA6A, SEMA6D, SEMA7A, SERPINA1, SERPINA7, SERPINC1, SERPINE1, SERPINE2, SERPING1, SFRP1, SFTPA1, SFTPA2, SFTPD, SHANK1, SHBG, SHH, SLIT1, SLIT2, SLIT3, SLPI, SORBS1, SOST, SPINK1, SPINT1, SPON2, SPP1, SPTAN1, SPTBN2, SST, ST6GAL1, SYK, SYTL3, TAC1, TAC3, TAC4, TCN2, TCTN1, TF, TFPI, TG, TGFA, TGFB1, TGFB2, TGFB3, TGM2, TGS1, THBS1, THBS2, THPO, TIMP1, TIMP2, TIMP3, TLN1, TNC, TNF, TNFRSF14, TNFRSF4, TNFSF10, TNFSF11, TNFSF12, TNFSF13, TNFSF13B, TNFSF14, TNFSF15, TNFSF18, TNFSF4, TNFSF8, TNFSF9, TPH1, TRH, TSHB, TSLP, UBA52, UCN, UCN2, UCN3, ULBP2, UTS2, UTS2B, VASP, VCAM1, VCAN, VCL, VEGFA, VEGFB, VEGFC, VEGFD, VIM, VIP, VTN, VWF, WNT1, WNT11, WNT16, WNT2, WNT2B, WNT3, WNT3A, WNT4, WNT5A, WNT7A, WNT7B, WNT8A, WNT8B, XCL1, XCL2, YARS1, ZG16B, ZP3
